Paper: PMC7013392
Gene lists read by software from the paper's tables and supplementary files (Rummagene). Names were converted to human gene symbols, whatever the organism studied; row order is not kept.

Column: ijms-21-00427.nxml--Symbol
Caption: were converted to pdbqt format. The parameters of the grid box are shown in **Table 4**  Parameters of the grid box in molecular dockingAKT1CASP3CASP8MAPK8MAPK14
Genes (29): ABL1, ACHE, AKT1, AR, CASP3, CASP8, CASP9, CDK5, CSF1R, DAPK1, DRD3, ESR1, FGF2, FYN, GAPDH, HGF, HMGCR, IGF1R, INSR, MAPK14, MAPK8, MAPK8IP1, MMP9, PIK3CG, PPARD, PPARG, PPIF, PTGS2, TNF

Column: ijms-21-00427.nxml--Unnamed_0
Caption: were converted to pdbqt format. The parameters of the grid box are shown in **Table 4**  Parameters of the grid box in molecular dockingAKT1CASP3CASP8MAPK8MAPK14
Genes (23): ABL1, AKT1, AR, CASP3, CASP8, CASP9, CDK5, DAPK1, ESR1, FGF2, FYN, GAPDH, HGF, IGF1R, INSR, MAPK14, MAPK8, MAPK8IP1, MMP9, PIK3CG, PPARG, PTGS2, TNF

Column: ijms-21-00427.nxml--Receptors; ijms-21-00427.nxml--Targets
Caption: were converted to pdbqt format. The parameters of the grid box are shown in **Table 4**  Parameters of the grid box in molecular dockingAKT1CASP3CASP8MAPK8MAPK14
Genes (5): AKT1, CASP3, CASP8, MAPK14, MAPK8
